Paper: PMC8568833
Source: Rummagene, which extracts columns of genes from supplementary tables. Genes are given as human symbols even where the study used another organism, and not in the table's order.

Column: mmc1.docx-0-Gene
Caption: Supplementary Data 1
Genes (30): ABCG2, MMP3, MMP1, BAX, EPCAM, PINK1, ATM, CDH2, CCNE1, CASP3, MMP9, TIMP2, CDKN2A, SOX2, ABCB1, CDH1, LAMP2, TIMP1, CASP9, ACTB, MMP7, BCL2, FN1, CDKN1A, MMP2, CCND1, POU5F1, ITGB4, CDK4, BSG
